Paper: PMC7691641
Gene lists read by software from the paper's tables and supplementary files (Rummagene). Names were converted to human gene symbols, whatever the organism studied; row order is not kept.

Column: Data_Sheet_1.docx-0-Unnamed_0
Caption: downloaded the list of immunologically relevant genes from it and removed duplicates (shown in **Supplementary Table 1**)  Click here for additional data file
Genes (179): HSPA2 CALR PF4 PSME1 PSMD8 CD8B PSME3 DEFB103B HLA-DOA B2M CD1B MICA CD1A ERAP1 IFNA21 CTSS HSP90AA1 IFNG DEFB103A HLA-DMB PSMD2 CXCL6 HLA-DRB1 CXCL2 CXCL1 HLA-DOB CIITA IFNA6 PROCR PSMC5 CD209 HSPA6 IFNA16 ECPAS IFNA5 CCL8 HLA-DQA2 PSMC1 IFNA14 CTSL KIR2DS4 CXCL3 PSMC2 TMSB10 RELB PSMC3 IFNA1 KIR3DL2 PSMD3 CTSB PSMD7 CREB1 PSMD5 CXCL9 TAP2 HLA-DMA CTSE LTA FCGRT KIR3DL3 HAMP ERAP2 TAPBPL RFXAP PDIA2 KIR2DL5A NFYA KIR2DS5 IFNA17 PPBP KLRD1 HSPA8 LGMN IFNA4 RAET1L CXCL12 KLRC1 PSMD14 DEFA6 KIR2DL3 REG3G HLA-DRA UBXN1 HLA-DQA1 HSP90AB1 CD8A CANX ULBP1 HLA-DQB1 ELANE IFNA10 MR1 HLA-DRB4 CCL13 RFXANK DEFB1 XCL1 HLA-E DEFA5 NFYB PSMD10 HLA-DRB3 CD1D HFE IFI30 SLC10A2 ICAM1 HLA-B CCL1 HSPA1A PSME2 LCN2 PSMC6 IFNA7 RAET1G CAMP AP3B1 PSMD1 CXCL13 CXCL16 HLA-A HSPA5 SLPI NFYC HLA-G TAPBP CLEC4M CXCL5 TRPC4AP KLRC4 KLRC2 CD4 DEFA3 KIR3DL1 MICB UBR1 FCER1G RFX5 PSMC4 PSMB8 AZGP1 PSMD4 IFNA2 DEFA1 PSMD6 KIR2DS3 ULBP3 KIR2DS1 KIR2DL1 HLA-DRB5 KIR2DL4 IFNA8 HSPA1L CD1C CD74 IFNA13 HLA-F PSMD13 HSPA4 HLA-C KLRC3 CXCL14 KIR2DL2 PSMD11 DEFA4 PDIA3 CXCL11 HLA-DPA1 THBS1 CXCL10 HLA-DPB1 CXCL8 PI3 ADRM1 TAP1 HSPA1B RAET1E CD1E ULBP2

Column: Data_Sheet_1.docx-0-Unnamed_1
Caption: downloaded the list of immunologically relevant genes from it and removed duplicates (shown in **Supplementary Table 1**)  Click here for additional data file
Genes (157): NOX4 DEFB119 PLAU BPIFB4 BPI RIGI ANOS1 MMP12 LEAP2 ZC3HAV1 DEFB136 S100A7A S100A8 UMODL1 S100A3 DEFB124 LCN1 S100B PGLYRP4 BPIFA3 COLEC12 DEFB104A LCN10 LBP FABP6 NOX1 SFTPD CRABP1 DEFB110 APOBEC3G DEFB116 DEFB106B IL1B RBP2 TMSB4X HTN3 WFDC2 PLTP AZU1 MAVS PF4V1 LCN6 BPIFB6 OBP2B TMSB15B DEFB114 DEFB134 DCD CELA1 S100A13 HJV PGLYRP1 DEFB106A ZC3HAV1L DEFB118 FABP9 FABP2 FABP3 LCNL1 DEFB108B IFNB1 TCHHL1 S100Z S100A11 R3HDML HTN1 FABP5 PAEP DEFB105A DEFB127 DEFB131A MUC5AC S100A9 DEFB107B DEFB113 S100A12 PGLYRP3 LPA DEFB107A DEFB130A S100A16 PI15 LCN8 DEFB105B MX1 BPIFB1 NOD2 S100A5 SPAG11B MMP9 BPIFB2 DEFB112 BPIFC DEFB121 RBP4 DUOX1 RBP7 OASL LCN15 NFKB1 MBL2 S100A10 SERPIND1 DEFB125 OBP2A DEFB129 BPIFB3 TGFB1 BPIFA1 PENK IFNGR1 RBP1 S100G FABP7 CRABP2 DEFB4B S100A1 SFTPA1 CETP SLC22A17 DEFB126 A2M TMSB4Y TLR2 IL6 DEFB132 PGLYRP2 TLR4 LCN12 SLC40A1 S100A2 LTF C8G TMSB15A IFNL1 S100P S100A14 S100A7 DEFB115 SFTPA2 FABP4 PTGDS S100A6 SPAG11A LCN9 IRF3 RBP5 LMBR1L TINAGL1 FABP12 COLEC10 DEFB128 CCR10 WFIKKN1 DEFB104B IFNAR1 DEFB123

Column: Data_Sheet_1.docx-0-Unnamed_2
Caption: downloaded the list of immunologically relevant genes from it and removed duplicates (shown in **Supplementary Table 1**)  Click here for additional data file
Genes (178): TK2 F2R TNFAIP3 KCNH2 IL1A RELA MAPK1 CHIT1 MUC4 ISG20L2 PRDX2 CCL5 CD40 LANCL1 PTX3 TYK2 ISG15 NOS2 VEGFA TRAF3 SPINK5 PGC ILK MSR1 TFRC GNAI1 LRP1 WNT5A IRF1 CCL20 APOM ADAR TKFC GDF15 CSK IL17A ELN SLC11A1 CCL28 ORM2 MX2 ADIPOQ TLR1 TLR8 TNFSF11 PML NOX3 ISG20 NEDD4 IL18 IRF9 SYTL1 IRF5 TPM2 FCN2 KLKB1 FGF2 CD40LG SOCS1 DDX17 MASP1 TPT1 IKBKE ECD TLR7 NDRG1 MPO NLRX1 JAK1 TNFRSF10A HTR1A ORM1 TRIM27 PMP2 ITGAV HRG BECN1 EED RNASEL IL7R LEP CTSG TRIM5 STING1 BPIFA2 CSRP1 AHNAK CYBB PDF TCF7L2 IFNL2 PROC ELAVL1 PLAAT4 CLDN4 DLL4 LIMS1 SOD1 CCR6 SOCS3 F2RL1 GNLY GRN LMBR1 MARCO SP1 EPPIN STAT1 NFKBIZ MAPK8 MAPK14 MAP2K1 FURIN LTB4R JUND PDGFRA KNG1 BST2 CD81 MASP2 IFNAR2 DAXX SEMG1 MAP2K2 EIF2AK2 PLA2G2A SEMG2 TNFRSF10B TMPRSS6 CYLD APOBEC3A IL27 KLRK1 DHX58 DMBT1 CST4 IL12B JUN DCK ROBO3 LYZ IRF7 NOX5 CCL4 DUOX2 NOD1 ZYX BPHL CACYBP LALBA APOD SRC RNASE3 TNF APOBEC3H SKIC2 MAPT IREB2 PTGS2 TRIM22 TNFSF10 APOBEC3C PPIA BCL3 MAPK3 NEO1 STAT3 DES TFR2 IL15 IDO1 FGA TLR3 IFIH1 AEN PRTN3 CD14 APOBEC3F

Column: Data_Sheet_1.docx-0-Unnamed_3
Caption: downloaded the list of immunologically relevant genes from it and removed duplicates (shown in **Supplementary Table 1**)  Click here for additional data file
Genes (161): CXCR6 PIK3CG CCL4L1 ACTG1 NFATC3 VIM BTK CCL3 RAC1 ALB CCL11 PIK3CD AKT2 OAS1 PDYN TAFA1 LILRB3 RNASE2 MALT1 IL4 PIK3R5 CCL24 XCL2 PIK3R2 RAC2 PPARG IL10 PTPN6 IKBKG VDR CCL7 IKBKB CD72 PCSK1 PIK3R1 IGH CCR5 VAV2 INPP5D CARD11 BCL10 LTBP1 RASGRP3 RAC3 HGF CCL4L2 IFITM1 CCL26 NFATC2 PCSK2 ACTA1 NRAS TAFA4 CRP CCL23 PPP3CB TAFA5 FCGR2B IL22 HMGB1 CDH1 SERPINA3 IL13 CCR3 PRKCB CD79A BIRC5 ACO1 CHP2 STAB2 PIK3CB PPP3CC CD19 NFKBIB CXCR4 HMOX1 CCR1 MIF CR2 AGER CD22 PRDX1 GRK2 RSAD2 OLR1 ANXA6 PIK3R3 PTGDR PPP3R1 IL2 ARRB1 ABCC4 NFATC4 PIK3CA VTN PTK2B LYN HRAS CCR7 KRAS CCL18 BACH2 CHUK FOS UNC93B1 PPP3CA PLCG2 FGR PPP3R2 GBP2 APOH IFNLR1 ARG2 JAK2 PPP4C SLC29A3 CCL14 PTK2 CCR8 AKT3 TXK VAV1 PDCD1 NFKBIE NOS1 AQP9 TAFA3 CD86 CCL15 CCL19 HDAC1 GSK3B TBK1 NFAT5 CD79B BLNK CCR4 VCAM1 NFATC1 NFKBIA SYK TAFA2 PDGFRB CCL3L1 AKT1 CCL2 PLSCR1 CCL16 TNFSF4 HCK CCL21 CCL25 CCL22 GFAP FASLG RNASE7 TANK CCL3L3 CCL27 VAV3 CCL17

Column: Data_Sheet_1.docx-0-Unnamed_5
Caption: downloaded the list of immunologically relevant genes from it and removed duplicates (shown in **Supplementary Table 1**)  Click here for additional data file
Genes (168): FAM3C PROK2 CGB7 LTB4R2 EPO AMELX AGT FPR1 CMTM5 CGB5 PLXNA1 CGB8 BMP3 PLXNB2 GPR32 EBI3 CCN1 BMP6 CGB1 CHGB SEMA6D SEMA4G EDNRA CGB2 CD70 CMKLR1 CCRL2 CSH2 TNC CALCB CD320 AGRP CALCA ADM SEMA4F ADM2 CCR9 EREG SEMA3D CXCL17 CCN2 CSF1 EDNRB CMTM6 GPR17 SLIT1 ROBO2 CMTM8 SEMA5B BTC SEMA4A CYSLTR2 TYMP CX3CR1 ESM1 PTAFR FPR2 PLAUR CMTM4 CXCR2 CSH1 SEMA6C CMTM1 CYSLTR1 BMP4 LECT2 BMP7 CKLF FGF18 ANGPTL5 FGF23 RXFP3 FGF22 SEMA6B FGF3 CSF2 EDN1 C3 AREG PLXNA3 FGF13 SEMA3F CER1 MYDGF ANGPTL7 BMP2 CNTF FGF14 BDNF SAA2 CAT ROBO1 SEMA4B CX3CL1 FAM3B FGF12 FGF16 FGF17 PLXND1 SEMA4D FAM3D ADA2 CLCF1 PLXNB1 CMTM3 BMP15 APLN PLXNB3 C5AR1 CSPG5 GPR33 SEMA3B EDN3 CHGA CXCR5 SEMA4C FGF10 AMH CSF3 C5AR2 PLXNA2 AVP FGF20 CTF1 FGF11 EGF SEMA3G SBDS CXCR3 SEMA3C PLXNA4 EPGN BMP10 SAA1 DKK1 CMTM7 FGF1 PLXNC1 FGF21 MANF FGF19 SEMA3A BMP8A ACKR1 CDNF AMBN BMP5 ACKR3 SEMA3E SLIT2 CCK CMTM2 BMP8B SEMA7A EDN2 CLEC11A PTGDR2 CGA SEMA6A BMP1 XCR1 CORT CMA1 SEMA5A C5 CRH CSHL1 ARTN

Column: Data_Sheet_1.docx-0-Unnamed_6
Caption: downloaded the list of immunologically relevant genes from it and removed duplicates (shown in **Supplementary Table 1**)  Click here for additional data file
Genes (177): NENF GDF10 GH1 HDGF INHBB IL23A HDGFL3 PROK1 GKN1 RABEP1 GDF5 LEFTY1 IL17B FLT3LG IGF1 HBEGF GDF6 MIA IL36G FGF6 GUCA2A INSL4 NPPB POMC INHA AIMP1 IL16 PDGFB NRG3 NUDT6 PGF RLN3 GHRH GIP OSGIN1 IL25 NPY GNRH2 CRIPTO3 RABEP2 FGF7 NTS FGF4 RLN1 GDF9 IL32 SPP1 GREM2 NPPC STC2 JAG2 IL5 GAL IFNE NRG4 PPY GALP NAMPT IFNW1 KITLG NODAL GPHB5 IAPP RETNLB IL34 NTF4 LEFTY2 PYY IL9 MSTN FSHB SCG2 NPPA NDP LIF NRG1 NGF LHB OSM GPI RETN VEGFD NRTN PTH GAST IL6ST GH2 IL3 RLN2 LTBP3 PTH2 FGF5 IL11 LACRT PDGFRL IL24 REG1A IL26 IL1RN SLURP1 IL37 QRFP INHBA IL36RN NMB GNRH1 LTBP4 INSL5 PRL IGF2 IL31 GRP GDF1 LRSAM1 OXT LTBP2 NTF3 IL38 NPFF IL19 GCG IL17D PDGFD GHRL GMFB TAC1 JAG1 PDGFC KL GDF11 FGF8 INSL3 OGN STC1 IL21 PTN CRIPTO PSPN INS-IGF2 PMCH FIGNL2 NRG2 SCGB3A1 INHBE IL36B GDF2 TG GDF3 PNOC GDNF SST PRLH GPHA2 OSTN PDGFA IL17C GMFG LTB GDF7 SCT FGF9 IFNK IL36A IL20 IFNL3 GREM1 IL7 INSL6 SECTM1 INHBC INS IL17F IL12A MLN PTHLH IL33 MDK

Column: Data_Sheet_1.docx-0-Unnamed_7
Caption: downloaded the list of immunologically relevant genes from it and removed duplicates (shown in **Supplementary Table 1**)  Click here for additional data file
Genes (180): IL20RB FLT1 GIPR GPER1 LHCGR FGFR4 IL1RAP VIP AVPR2 IL13RA1 FGFR3 GALR3 IFNGR2 HNF4A IL5RA NR1D2 ACVR1B LTBR MCHR2 CSF2RA INSR CRHR2 ESRRB IL12RB2 NR0B2 ACVRL1 MC1R IL17RD TNFSF8 AVPR1B IL18RAP IL27RA C3AR1 NR1H4 UTS2 TGFB3 NR1I3 AGTR2 GLP1R TSHB UCN HTR3D IL1R2 APLNR ACVR2B TNFRSF11B NR1H2 HTR3E AR ANGPTL2 IL22RA1 IL31RA ANGPTL1 ADRB2 GHSR IL6R IL17RC AVPR1A VEGFC IL15RA TNFSF13 IL3RA GNRHR EPOR CALCRL CSF3R CRLF1 ESRRA THPO MCHR1 CRIM1 TSLP ANGPTL6 ESR2 IL36R CSF2RB ESRRG IL4R LGR4 MET TXLNA KDR ADIPOR1 HTR3C IL9R IL11RA MC2R IL10RA IL17RB GCGR IL2RA CALCR ACVR2A BMPR2 MTNR1A TNFSF9 FGFR1 TGFA IL18R1 ADIPOR2 HTR3A TNFSF13B IL23R TOR2A MPL GHR NR2E1 GHRHR ANGPT4 NR1I2 TGFB2 TRH IL20RA UCN3 LEPR LIFR NR0B1 GLP2R BMPR1B MC4R CNTFR ADCYAP1R1 VEGFB IL1R1 NR1H3 IL2RB UTS2B IL17RA NPR3 IGF2R FGFRL1 ACVR1C NPR1 FGFR2 LGR5 CSF1R GALR2 IL17RE TNFSF15 MLNR VGF HTR3B ENG TNFSF12 TNFSF14 IL10RB LGR6 NMBR NR2C2 ANGPTL3 IL12RB1 IL33R EGFR AGTR1 CRLF2 TNFSF18 IL21R AMHR2 ADRB1 CRLF3 BMPR1A MTNR1B NR1D1 MC3R FLT3 HNF4G FSHR ANGPT1 CRHR1 IL2RG IL22RA2 ESR1 ANGPTL4 IL13RA2 NGFR IGF1R FLT4 BRD8 NR2C1 UCN2

Column: Data_Sheet_1.docx-0-Unnamed_8
Caption: downloaded the list of immunologically relevant genes from it and removed duplicates (shown in **Supplementary Table 1**)  Click here for additional data file
Genes (157): BRAF ITK NCR2 SHC3 PAK5 SH2D1B GRAP2 PGRMC2 TYROBP NR4A1 RXFP2 S1PR2 LAT NR2F6 FAS PTPRC SCTR TNFRSF13B SDC4 PRLHR SH2D1A NR6A1 PTH2R GRB2 RAF1 LCP2 CBL TNFRSF14 TNFRSF12A THRB NR3C1 VIPR2 TGFBR1 TNFRSF17 PRLR NCOR2 RORB TNFRSF1A TNFRSF10C PAK1 TEK TIE1 ITGAL VIPR1 CD247 NR2E3 CD3G TNFRSF13C NCR1 TNFRSF10D RARA NR2F2 PRKCA NR5A2 CD244 TGFBR3 ZAP70 TNFRSF19 PAK3 PRKCQ OPRD1 RARG NCK2 SDC3 ITGB2 PAK6 OGFR TRHR NRP2 TNFRSF8 PGR TEC RARB PRKCG OPRM1 PTGER2 OSMR TNFRSF21 PLCG1 SSTR2 PAK4 CD48 PTH1R SSTR1 RORA CBLC SORT1 ICAM2 PRF1 RXRG NR4A2 RXFP1 CDC42 CASP3 FCGR3B THRA NR2F1 CDK4 TNFRSF18 GZMB SSTR5 MAP3K8 PPARD ARAF PTGER4 PAK2 PDK1 TNFRSF9 PTGER1 RASGRP1 TGFBR2 SOS2 LCK RHOA MAP3K14 OPRK1 TNFRSF25 FYN CD3E SH3BP2 CTLA4 OXTR RXRB NCR3 HCST CD3D SHC4 S1PR1 PPARA PTGFR BID TUBB3 SOS1 TNFRSF6B NR4A3 CBLB PTPN11 SHC2 NCK1 FCGR3A TNFRSF4 TACR1 SHC1 NRP1 CD28 OPRL1 SDC2 NR3C2 TNFRSF1B ICOS RORC PTGER3 NR5A1 SDC1 TNFRSF11A RXRA TSHR
